Paper: PMC12214130
Gene lists read by software from the paper's tables and supplementary files (Rummagene). Names were converted to human gene symbols, whatever the organism studied; row order is not kept.

Column: mmc2.xlsx-supplemental_table_1-Supplemental_Table_1_Change_in_z-score_between_within-sex_and_between-sex_group_across_the_x-chromosome_and_autosomes
Genes (684): A4GNT, ABCC5, ACADSB, ACAT1, ACOT2, ACP6, ACY1, ADGRD2, ADSS1, AGMO, AHRR, AHSA1, AICDA, AKR7A2, ALAS2, ALDH16A1, ALKAL1, ALKAL2, ANKRD12, ANKRD62, ANLN, ANO6, ANP32D, ANXA8L1, AP3M1, APLN, APOBEC3G, APOH, APOL1, APOL6, APPL2, APTX, ARL16, ARMC5, ARRDC2, ART1, ASB18, ASCL4, ASH2L, ASPSCR1, ATAD3A, ATG16L2, ATP13A1, ATP6V1E2, AVPR1A, AWAT2, AZU1, BAG1, BAK1, BATF2, BBIP1, BCL9, BEND2, BGLAP, BKGD, BOLA2, BSND, BTC, BTN3A2, C11orf16, C13orf42, C17orf107, C17orf78, C1QTNF8, C1orf94, C4orf33, C4orf50, C8A, C8orf74, CACNG2, CALCOCO1, CAPN9, CARD16, CASC3, CATIP, CATSPERD, CCDC17, CCDC177, CCDC71L, CCDC74B, CCDC86, CCL20, CCND3, CCT6A, CD177, CD19, CD40, CD46, CEACAM8, CEBPE, CEP95, CETP, CFAP97D1, CGGBP1, CHADL, CHDH, CHEK2, CHID1, CHIT1, CHMP5, CHRNA6, CHRNA9, CHTOP, CLC, CLDND2, CLEC1B, CLEC4D, CLRN3, CMA1, CMKLR1, CMPK2, CMTR2, CNGA4, CNP, COA8, COL4A3, COL6A5, COQ10A, COQ5, CORO7, CPNE4, CPO, CPOX, CPSF2, CRAMP1, CRB1, CRHBP, CSF2RB, CSF3, CSN1S1, CST9, CTAGE6, CTNNBL1, CTNS, CTSG, CTSS, CWF19L2, CX3CR1, CXCL3, CYP19A1, CYP1A1, CYP3A4, CYP4F8, DAGLB, DALRD3, DAO, DCD, DDX43, DDX60, DECR2, DEFA4, DEFB132, DEUP1, DGKK, DGKZ, DHRS4, DHRS4L2, DHX33, DHX34, DHX58, DIRAS1, DMBX1, DNAH8, DNAH9, DNAJB2, DNAJB6, DNAJC19, DNAJC3, DNASE2, DNMBP, DOC2A, DOCK11, DPY19L1, DRD2, DRD4, DRGX, DRICH1, DSCAML1, DUS1L, DUXB, DYTN, ECEL1, ECHDC2, ECHS1, EEF2KMT, EFHD1, EGFL8, EIF2AK4, EIF3C, EIF5B, ELANE, ELK4, ELMOD2, ENO1, ENTPD4, EOLA1, EPHA3, ERAP1, ETV7, EVPLL, F2RL3, FAAP100, FAM124A, FAM170A, FAM228A, FAM241A, FAM25C, FAM86B2, FAM9C, FAXC, FBN3, FBXO41, FCRL3, FCRL5, FES, FGF11, FGF16, FGF19, FGF23, FMN2, FNDC8, FOXD4L1, FUT5, FXR1, GABRR1, GAGE10, GALNT11, GALNT2, GAPDHS, GATD3, GBP2, GBP5, GBP7, GDPD3, GGCX, GHDC, GMNC, GMPR, GNAT3, GOLGA8B, GOLT1B, GOSR1, GP6, GPATCH1, GPR15LG, GPR20, GRK7, GSDMD, GSTM1, GSTO2, GTF2H2C, GTF3C3, GTPBP1, GTPBP2, GTSF1, GUCA1A, GUSB, GYPA, GYPB, GZMB, GZMH, H1-5, H2AC16, H2BC12, H2BC14, H2BC7, H4C8, HACE1, HAPLN4, HAVCR1, HBM, HELZ2, HEMGN, HERC5, HIC1, HIP1R, HLA-DQA1, HLA-G, HLTF, HMGCL, HMX2, HOGA1, HRCT1, HSD11B1, HSD3B2, HSFX2, HSPA4, HSPA4L, HTRA4, ICOSLG, IDO2, IFI16, IFI44, IFIH1, IFIT1B, IFIT3, IFNAR2, IFNG, IGLON5, IL1RAPL2, IL2RB, INO80B, IRGM, ISG15, ISLR, ITGA6, ITM2B, IZUMO1R, KATNA1, KATNIP, KCNC2, KCNH5, KCNJ18, KCNQ2, KCNT1, KCTD20, KIAA1210, KIF13A, KIR3DL1, KLHDC1, KNOP1, KRABD1, KRT81, KRT84, KRTAP16-1, KRTAP5-5, KSR2, KYNU, LAIR2, LAMB2, LARP7, LAX1, LDHC, LHX3, LILRB2, LIPT1, LMNTD1, LOC102724200, LOC102724428, LPA, LRG1, LRIT3, LRRC49, LRRC51, LRRC75A, LTF, LXN, LY6E, MAB21L3, MACROD1, MAMDC4, MAN2B1, MAN2B2, MAP1LC3B2, MAP2K2, MAPK11, MARCHF4, MATR3, MDP1, MEGF8, MEI4, MEPE, MGMT, MICU2, MLKL, MLLT11, MMD2, MMP27, MORN2, MRPL2, MRPL40, MRPL45, MS4A6E, MSH4, MTFR1L, MX1, MYO1C, MYT1L, MZT2A, N4BP1, NAA25, NAGLU, NAPA, NAT16, NBPF3, NCBP2, NDUFAF3, NDUFS2, NELFCD, NFRKB, NIM1K, NMD3, NOP9, NOS3, NPHP3, NPIPA1, NPIPA6, NPIPA8, NPM3, NQO2, NT5C3A, NTSR2, NUDC, NUMB, NUP133, NUP85, NUTM2A, OAS1, OAS3, OGFOD3, OR2L3, OR2W3, OR52N2, OSBPL2, OSBPL8, OTOP1, OTUD3, OVCH1, OVOL3, OXCT2, P4HA1, P4HB, PADI4, PARP9, PARVG, PCCA, PCDHB15, PCID2, PCNA, PDC, PDCD7, PDE4DIP, PDE6G, PDPR, PER1, PGLYRP1, PHB2, PHKG1, PHYHD1, PHYKPL, PI4K2B, PIGK, PLAAT4, PLAC8, PLBD1, PLCB4, PLEKHA4, PLEKHG7, PLG, PLGLB1, PLK5, PLOD2, PNKP, PNMA6E, PNMA8A, PNPLA4, POLE, POLR2L, POM121C, POMT1, POU6F2, PPBP, PPID, PPIE, PPIP5K1, PRB1, PRB3, PREB, PRH1, PRH2, PRODH2, PROK2, PRPF6, PRPH2, PRSS56, PSG4, PSMB10, PSMB8, PSME1, PTGER1, PTP4A1, PTPN18, PTPN6, PXN, QARS1, RAB31, RAB6D, RABEP2, RABL2B, RAF1, RASA4B, RASL10A, RASL12, RD3L, RFC5, RFNG, RFPL2, RGPD2, RGS6, RIC3, RLN1, RMDN3, RNF113B, RNF130, RNF144B, RNF168, RNF17, RNF222, RNH1, RP1, RPUSD1, RSAD2, RUBCN, RUNDC3B, RXFP2, S100A7A, SAGE1, SBDS, SCAPER, SCG5, SCN10A, SCN1A, SEC14L3, SEC31B, SELE, SELENOO, SELENOW, SEMG1, SERHL2, SERPINA6, SFXN1, SFXN4, SGCZ, SH2D2A, SH2D4A, SH2D5, SHANK3, SHCBP1L, SHISA6, SHOX2, SHPK, SIRAL2, SLC16A10, SLC16A5, SLC17A8, SLC22A14, SLC25A16, SLC25A20, SLC25A28, SLC25A41, SLC25A6, SLC30A4, SLC35B2, SLC35E2B, SLCO5A1, SLFN5, SMARCA5, SMC1A, SMCHD1, SMIM31, SMIM47, SMPD4, SNAI3, SNX19, SOX30, SPATA19, SPATA20, SPIC, SPIRE2, SPSB2, SPTA1, SREBF1, STAT1, STIP1, STRIP2, STYXL1, SUGT1, SULT2A1, SYNJ2BP, SYT14, SYT16, TAF9, TBC1D2, TBC1D3D, TBC1D3F, TBCK, TBXT, TC2N, TCF24, TCF25, TCL1B, TCTN1, TDP1, TERT, TEX35, THG1L, TIGD4, TIGIT, TLR3, TLR6, TMEFF1, TMEM129, TMEM18, TMEM184A, TMEM191B, TMEM192, TMEM196, TMEM232, TMEM239, TMF1, TMPRSS12, TMPRSS13, TMPRSS7, TNFRSF17, TNIP1, TNIP2, TNN, TOR1AIP1, TOR3A, TP53TG3D, TRANK1, TRAPPC2, TRIM34, TRPC1, TRPV5, TRRAP, TSPAN31, TSPYL4, TTYH1, TUBA3C, TUBB1, TXNDC16, TYW2, UBAC1, UBAP1L, UBASH3A, UBR4, UCP1, UGT1A7, UNC93A, URAD, USP18, UTS2, UTS2R, VMO1, VPS16, VPS33B, VPS50, VSIG10L2, VSTM2B, WDFY1, WDR64, WDR73, WFDC12, WFDC13, XRN1, YAF2, ZC3H3, ZC3HAV1, ZFP37, ZFYVE27, ZGRF1, ZKSCAN2, ZNF124, ZNF132, ZNF155, ZNF205, ZNF395, ZNF469, ZNF511, ZNF514, ZNF517, ZNF692, ZNF706, ZNF727, ZNF736, ZNF878, ZNF880, ZNF92, ZNF93, ZNG1A, ZSCAN30, ZSWIM1, ZSWIM8

Column: mmc2.xlsx-supplemental_table_2-Supplemental_Table_2_These_are_functional_rare_variants_with_predicted_sex_differences_in_at_least_one_permutation
Genes (410): AAMDC, AARS2, ABCA1, ABCB5, ACADVL, ACSM2A, ACSM2B, ACTR10, ADAR, ADAT2, ADGRD2, AKAP3, ALDH7A1, ALKBH2, ANKRA2, ANO6, AP3B1, AP4S1, APOBEC3C, APOC3, APPL2, ARFIP1, ARHGEF18, ARL17B, ASPHD2, ATF6B, ATP13A5, ATP6V1C1, ATPAF1, B3GALNT2, B4GALT7, BBS2, BCKDHB, BMAL1, BPI, BRAT1, C1QTNF8, C1RL, C1orf146, C4orf33, CAND2, CAPN2, CAPN5, CAPRIN2, CATSPER2, CBR1, CCDC14, CCDC183, CCDC87, CCT6A, CDC50A, CDK11A, CELF6, CENPB, CEP57L1, CFAP410, CFAP96, CHD1L, CHMP5, CHP2, CIRBP, CLK1, CLSTN3, CNKSR1, COPG2, COQ5, CORO7, CSF2RB, CSKMT, CSTPP1, CTAGE15, CTSH, CUEDC1, CUL9, CXCL9, CYB5D2, CYP1A1, DAGLB, DBF4B, DCAKD, DDHD2, DDX11, DDX25, DDX46, DECR1, DECR2, DHRS4L2, DHTKD1, DHX9, DIP2A, DLST, DNAAF9, DNAJC3, DNHD1, DPP7, DRC11, DRC12, DRC9, DTNBP1, DTX2, DUSP15, EFCAB11, EFHB, EIF2AK4, EIF2B2, EIF5AL1, EIF5B, EIF6, ENO1, ENTPD4, EPN1, ETHE1, FAAH, FAHD2A, FAM227B, FARP2, FASTKD4, FBXO3, FCGR3A, FILIP1, FKBP3, FLYWCH1, FMC1, FPR3, FXN, GAA, GAL3ST2, GALNT11, GALNT6, GATAD1, GBP3, GBP5, GHDC, GLG1, GLUD1, GLYATL1, GNPTAB, GOLGA8A, GP6, GPR108, GSX2, GTF2H2, GUCA1A, GYPC, H2AC6, HADHA, HAPLN3, HAUS6, HELZ2, HES2, HLA-C, HLA-DRB5, HLA-E, HMGN1, HRNR, HS1BP3, ICMT, IDO1, IFIT5, IFNE, IGFLR1, IHO1, INSIG2, IRF7, ITGB1BP1, JAK3, JAM3, KCTD19, KCTD20, KHNYN, KIAA1586, KIFAP3, KIR2DL1, KIR3DL1, KLF11, KLHDC1, KLHL35, KLKB1, KRI1, KXD1, LGALS3, LILRA6, LIPK, LOC102723971, LONP2, LRP10, LRRC37A, LRRC66, LRRC75B, LRRFIP2, LSG1, LXN, MAN2B1, MAP3K6, MAP4K5, MARCHF2, MATN2, MC1R, MCCC1, MCPH1, MEIG1, MINPP1, MISP3, MLKL, MMP24OS, MOCS2, MPPE1, MRLN, MRPL15, MRPL23, MRPL49, MRPL57, MRPL58, MTERF3, MUS81, MYO1A, MYO7B, MYOC, MZT2A, NAE1, NAGA, NBPF15, NBPF19, NDUFAF3, NDUFS3, NEMF, NFRKB, NME3, NOC2L, NOC4L, NOTCH2NLA, NQO1, NR1D2, NRBP2, NT5C, NUBPL, NUP133, NUP155, NUP43, NUTM2E, NXF1, OAS3, OAZ1, OCM, OGA, OR52N2, OSBPL8, P2RX7, PAK2, PARN, PARP14, PARP3, PARP4, PARVG, PCCB, PCDHB6, PCGF3, PCMTD2, PGM1, PHYHD1, PHYKPL, PIGT, PIGW, PLA2G4C, PLCG1, PMM2, PNPLA7, POC1B, POFUT2, POGLUT1, PRPH2, PRPSAP1, PSPH, PTGR2, PTPN23, RAD50, RANGRF, RCC1L, RCCD1, RETNLB, RFX7, RIC3, RMND1, RNASEL, RNF222, RNF40, RNPEP, RPL10A, RPL27A, RPS14, RPS9, RPUSD4, RRP7A, RUBCN, RWDD2B, RWDD3, S1PR5, SAMD9L, SARDH, SBDS, SCLT1, SCNN1D, SCPPPQ1, SEC61A2, SELENOO, SEPTIN2, SGTA, SHANK3, SHE, SIRAL2, SLC15A3, SLC25A13, SLC25A23, SLC38A12, SLC43A2, SLC66A3, SLFN12L, SNAP29, SNW1, SNX19, SPATC1L, SPMIP4, SREBF1, STEAP3, STK35, STK36, STRADA, STT3A, STYXL1, SULT1A1, SYT15, TBC1D24, TBC1D9B, TCN2, TCTA, TDP1, TDRD12, TEF, THOC3, TIA1, TIMM50, TM9SF2, TMED3, TMEM208, TMEM209, TMEM225B, TMF1, TNFRSF25, TOGARAM2, TOMM20, TOP6BL, TPP2, TPSB2, TRANK1, TRAPPC2L, TRIM21, TRPM4, TSPAN3, TTC5, TUBGCP5, TUT1, TXNDC16, TXNDC5, TXNL4A, UBAC1, UBAP1L, UNC93A, UPK3BL1, UQCRHL, URI1, USP20, USP6, USPL1, UTP18, VN1R1, VPS53, WASHC2A, WDR48, WDR54, WDR73, WDR87, WDR89, XAF1, YES1, YJU2, YY1AP1, ZBP1, ZBTB16, ZFAND4, ZMYND11, ZNF160, ZNF211, ZNF251, ZNF311, ZNF326, ZNF451, ZNF468, ZNF483, ZNF525, ZNF597, ZNF616, ZNF681, ZNF718, ZNF736, ZNF765, ZNF772, ZNF785, ZNF814, ZNG1A, ZP3
